Paper: PMC9991002 (part 3 of 6)
Gene lists read by software from the paper's tables and supplementary files (Rummagene). Names were converted to human gene symbols, whatever the organism studied; row order is not kept.

Column: supplemental_table_s5_ddac264.xlsx-rMATS_gp2-Unnamed_1
Caption: are potentially contributing to EDMD, given their functions. All results can be found in **Supplementary Material, Table S5**  Click here for additional data file
Genes (1230): GLIS3, MYCBP, BCAS1, ABCB7, ACAD10, CLCC1, PIGA, SUOX, XRRA1, ZNF512, NKTR, DCUN1D1, MACROD2, TRMT10B, NICN1, MPND, DDX60L, NDRG2, RAD52, PPP3CB, MLPH, CNTROB, ZBTB20, AMBRA1, SRC, ZNF528, WDR73, NR1H2, LRRC20, MAPK6, WDPCP, PTCD2, KCNH1, ZNF398, TPRKB, HERC6, SLC12A4, HFE, CEACAM19, SPAG5, GDAP1, SAP30BP, PTBP2, CCT3, PRRT4, RPAIN, SLC2A11, DZIP1L, FAHD2A, ZFX, HSD17B1, SOBP, EGF, EGFLAM, AAMDC, SFXN1, EML6, ATP9B, ZNF273, PPP2R5C, DIPK1A, UTY, ZSCAN32, CLK1, CCDC138, JAM2, ZNF37A, TMEM119, COX11, NBPF3, ULK3, DDHD1, HSF4, TSC22D2, PARP2, BICRAL, MICA, PPARA, RBBP8, ZNF532, ZNF615, AGPAT5, CEBPZOS, CAPRIN2, APBB3, RNF146, CCDC24, BCOR, AS3MT, ITPA, TANGO2, MPHOSPH9, PQBP1, APTX, CDK19, TSLIG1, FBXL12, NEK3, SEPTIN2, STAMBP, YIPF6, ARMC10, ISYNA1, TRDMT1, ADARB1, ALMS1, TCEA1, FAM227B, TUT4, DDIAS, KIAA1958, DTNA, MATCAP1, RPS9, SERAC1, ZNF518B, NFIB, ST3GAL3, ZNF83, ZNF493, HSD11B1L, HMBOX1, EXO5, CCDC62, DDX46, CCDC18, CEP192, ZNF283, SLC35B1, SRGAP2C, DCUN1D4, SCN9A, STARD3, SUCO, TMTC4, FBXL4, RPL13A, AZIN2, REPIN1, UBE3A, MRPL42, RTRAF, ABCC1, DNAJC19, HYCC2, FBRSL1, KIF9, ZNF419, INO80C, RSBN1L, ZNF875, GAREM1, B3GLCT, TTN, CCDC66, SKIC2, AGAP6, ABCC9, PPIL6, KIFC3, ZFYVE19, ZDHHC13, GALNS, FHOD1, ADAMTS13, PI4KB, SETD6, CARF, MYOF, FCSK, IL17RC, AMACR, INPP5B, SLC3A2, CIMIP2B, MBD6, DTWD1, C18orf54, NCOA1, SIGIRR, C1orf54, ATP11A, SRRM1, CRYZL1, CFAP119, GPX8, ZNF596, CNNM2, RAB27A, EXD3, ERMARD, CD46, KRIT1, ZNF211, TRIM16, CTSH, RNASEK, DALRD3, ZNF711, SLC43A1, HERPUD2, ALDH3B1, MBD5, WNK1, ABHD11, DDX51, NFASC, PHF20, INIP, NT5M, YAF2, KRT80, SEMA3B, ARL14EP, TMEM120A, DNAI4, PLAG1, CABP4, ITFG2, CCHCR1, PBXIP1, HPS1, STING1, PTH1R, ZNF266, TNRC6C, MELK, AIRE, MDM4, POC1B, EIF4G3, ZNF559-ZNF177, CTBP2, WBP1, MYL3, PITPNM2, DCLRE1C, ANKRD2, CNTRL, AP4M1, KYAT1, EVA1A, PTPRQ, CREM, ACSL4, MUTYH, TUBGCP4, MLIP, DAG1, FAM161A, PCED1A, SP100, CCNYL1, SGCE, PKP4, MARK3, SERGEF, RGN, CLHC1, AFG3L2, NCAM1, RASAL2, PLA2G12A, TMUB2, CELF1, TMEM164, PRDM8, MTMR10, ZNF772, ANKFY1, ACOX1, LIAT1, TRPV2, DUS4L, USP54, RPGR, MTHFR, RANGAP1, GPBP1L1, HLA-C, TXNRD1, LAS1L, FKBP1B, RNF44, TARS2, ACVR1, RGS5, MBD2, ELMOD3, ANKRD36, ADAMTSL5, MOCS1, KLHDC4, MYCBP2, TMC6, AP3S2, GABARAPL1, TRO, PLAGL1, CCDC78, E2F6, CDK16, SSC5D, APLP1, TRMU, IFT43, TBL1XR1, SPIN1, RPS6KL1, ZBTB7C, DHX8, DLG1, DZANK1, FBXL7, ERAP2, PRIMPOL, ANKHD1-EIF4EBP3, DOCK7, CYB5R5, ROBO3, GCDH, CENPT, DPAGT1, MKS1, EFCAB6, ZNF562, PHF12, FRS2, CAST, CD47, LPP, SLC38A6, ZNF518A, AFG1L, MECR, SCRN3, SPEG, MTHFSD, TMEM135, FXR1, ANO4, APBB2, FAM24B, SPSB3, RBKS, PHF20L1, NPEPPS, HERC3, NCOR2, REEP3, XPNPEP3, SGK1, NAV1, STK40, CFAP44, NEK10, ZNF589, SLC35D4, TRA2A, RBM25, PRRC2B, STYXL1, PRRC2C, IKBKG, UBE2V1, C1orf159, LYPLAL1, KMT2D, ZNF567, MOGS, MYL12A, INTS8, ARHGAP23, ARL15, RANBP10, FKTN, PSME3IP1, ADAM15, POT1, DONSON, CTSA, TMEM214, ZNF222, SMG7, PTK2, CCDC7, EHHADH, ETV1, IDH3A, ZNF644, U2AF1L4, ACTN1, ICE2, FAHD1, PHYKPL, PTPN9, ANKRD36C, DHDDS, UBAP2, DBT, MTERF4, EPS8, VEZT, BEND7, PLOD3, ZC3H13, COMMD6, ANP32E, NADSYN1, ZBTB7B, ZNF438, PEX7, MLLT10, EIF3G, FBH1, EPN2, IDH3B, ZMYND8, TARBP1, XG, GBP3, FIRRM, WARS1, DERL3, TRPM7, NAP1L4, N4BP2, MINDY1, MVD, CLK4, FLVCR2, INTS6L, RNF181, TJAP1, FAM151B, ANKDD1A, PHLDB2, ST8SIA5, NEB, RLF, SYVN1, ABTB1, MLH3, APOM, COL7A1, DDX52, LRRC2, TPT1, PCBP4, EPB41L3, KRABD3, PHPT1, SH3YL1, LRRFIP2, ZNF79, ATF6, ALKBH8, GTF2IRD1, SCARF2, IFT122, KSR1, NIPAL2, POU2F1, PHF1, THADA, HTR3E, ZNF320, PHACTR4, ACYP2, ADGRG1, EFHC1, HDAC10, C1orf174, NUMA1, UQCRH, SORBS3, PYROXD2, ZNF584, CC2D1B, TCF7, PDPN, ZNF557, GGA1, UBN2, SERHL2, DSTYK, PPIL2, OSBPL1A, EXOG, E4F1, ZNF740, ZNF880, RHPN2, TIAM2, TMEM94, TMEM53, CTDSPL2, USP28, TANC2, ALG6, SORCS3, ABCD4, MSTO1, TUBD1, ARHGEF28, TRIM8, CEP135, TRRAP, NDUFV3, MESD, SSH3, TTC28, CALM3, RHBDD1, PRC1, DCLK2, FSD1L, SPAG4, TBC1D5, KMT2A, ANKRD27, VEGFA, SLC25A34, KREMEN1, ZNF507, EBF3, WASF1, ELN, GATAD2A, TADA2A, KRABD5, PDLIM3, GIGYF2, L3MBTL2, RSRP1, HEXA, DDB2, ADAMTS10, TBC1D31, OBSCN, ENGASE, TMEM161B, GINS1, DIAPH2, ZNF717, ZNF85, ARMCX5-GPRASP2, ACBD4, PIGF, ASCC1, EIF3M, AOPEP, LIAS, USP37, MTO1, ADGRB2, PEAK1, ARHGAP27, RND3, AKR1E2, HLA-A, ARHGEF1, ZNF600, GOSR2, ANKRD36B, SERP2, PIN4, HLA-B, RTCA, PTBP3, P2RX6, CHFR, ATG12, ZNF621, RTEL1, SFPQ, LDB3, NPEPL1, TNS2, MED13L, PXN, SPATA18, PTPN13, EP400, TAF12, BAHD1, ZBTB44, NPR2, DDB1, AGBL3, FYRD1, PRUNE1, ZZZ3, BICD1, NLRX1, PRR16, SLC25A23, COL16A1, CPLANE1, EMID1, TKT, BLVRB, CCDC136, ZNF613, IST1, RNH1, SLC38A9, GSE1, POLI, ABCC10, DHX33, DDX41, INF2, DYRK1A, TDRD9, SPAG16, HELB, CCDC39, BTRC, NOP16, RNF185, ZNF44, DRC8, ZBTB1, PHOSPHO2, DCLRE1B, ENTR1, TMCC1, FBF1, DOP1A, HDAC11, AASDH, NR2C2, CDPF1, BRCA1, GARIN5A, HLA-F, MOCOS, BTN3A2, C2CD5, RNF38, TMEM165, CDKL5, ANK3, NT5C, ENO1, INPP5F, IL15, NSRP1, AFMID, CEP131, TMEM225B, LCOR, CTNS, HDAC6, SEMA4F, NACA, ZNF189, COBLL1, ANKRD37, MYO9B, E2F5, SDF4, PLAAT5, MYOT, LMF1, GPR155, TRMT2B, ZFP62, KIAA0586, PIGV, PLCE1, DNASE1, CIC, ARHGAP17, KIAA1549, DEMA1, DHRSX, LETMD1, UBL5, ZNG1E, CCDC112, MEF2C, NRXN2, UBXN11, ARPC4-TTLL3, CCDC91, DDR1, BRF1, NAP1L1, TLK2, MTNAP1, MEGF6, DNAH14, TMEM254, LRP8, TRAPPC8, PACRGL, BACC1, TTLL5, CDK2AP1, ATG4B, MRPL2, SSBP2, CFAP69, OGFOD2, CFAP251, ZBTB8A, TMCO4, KIF21A, CAMTA2, TVP23C-CDRT4, ABHD3, NOD1, RNPEP, NLN, PIKFYVE, MPPE1, SAAL1, MRPL3, DMTF1, MEAF6, ABCC5, RBFOX2, TMEM91, SGSM2, OGG1, TRDN, GLCCI1, AGFG2, RPH3AL, ZBTB35, GPS1, PTPRS, EZH1, FRAS1, CDK10, CALM2, TEP1, AFTPH, ZNF793, RANBP3, TBC1D15, THAP6, C19orf44, LDAH, ZNF81, ZSCAN31, CMKLR1, FMN1, ANXA2, CPNE1, MRPL55, ABCC4, SLC37A3, CCDC122, TRPT1, TBC1D19, TACC2, PPP2R3B, FUZ, ZNF382, FAM13A, NMRK2, BBS7, POLM, LMLN, HELQ, COA8, TCOF1, NPNT, FAM53B, DUS3L, KANSL3, ZNF274, YEATS4, LIG1, REEP1, NDST1, MMAB, PFKFB3, TMEM258, CASKIN2, ZFYVE27, ZNF653, SH3BP2, PARD3B, CYRIB, ADAMTS6, C1orf167, ADCK1, PRMT7, P4HA2, WDR4, ANKS3, SFI1, BTBD19, INO80, PLEKHM3, GSKIP, MYH10, TRIM36, HYAL3, ZNF618, MEAK7, HSCB, WIZ, DMXL2, ZNF180, RPS15, STAT2, DPH7, ZNF749, PARPBP, PKM, ANKAR, PRKRIP1, ARHGEF7, PRUNE2, POLL, TTC7A, BCL2L11, ZNF521, DPP4, HLCS, TRPM4, LIMCH1, ELAPOR2, YJEFN3, SNX19, C11orf68, TTC13, HEXIM2, ZNF566, GPR162, ACTR3B, NIN, YPEL4, ZC3H11A, COL13A1, SLC12A8, PRX, ARMCX5, FLT3LG, LIFR, LNX2, RNF34, KIDINS220, CC2D1A, DISP1, INSYN2A, TMEM175, ODF2L, KATNAL2, SIK3, ANGEL2, OPLAH, WIPF2, LRRC8B, EPB41L1, BMPR2, TNNT2, PBRM1, PDCD6IP, CEP164, WASHC2C, PLXNB2, KBTBD3, KLHL3, STXBP6, ARID1B, P4HB, CLDND1, KIAA1549L, DPP3, TFPI, PDK1, ZNG1F, ZNF45, RACK1, RBIS, TOR1AIP1, NAV2, NBPF15, SSR1, ABHD18, INHBA, PMM2, EPS15L1, SLC25A19, WASHC2A, PDLIM5, REXO5, MIER3, L3MBTL1, MAP9, SNX27, KDM8, SCHIP1, D2HGDH, PILRB, RNF144B, SERPINB6, RPL17, ARMH3, TM6SF1, MEF2B, CCDC125, IFT88, TCTN1, PPP4R3B, KCTD20, ZNF778, MYPN, STAT6, RNF10, CAMKMT, DGLUCY, HDLBP, MINK1, ANKRD13B, TMEM51, ETF1, CHD1L, SRSF11, PTPRM, UNKL, BDH2, NNT, TTC38, USP36, NBEA, INTS11, DRP2, KMT2C, MRPS11, HAPLN3, CD36, RPS6KC1, RNF121, ATOSA, NPAS1, RPS6KB2, CRELD1, NAPEPLD, ACD, RASSF4, TTC7B, SCAPER, CSAD, RNFT1, ACSL3, UBR1, ZCWPW1, ZNF181, RHOT2, ISCU, RABGEF1, ANKRD16, SZT2, MNMIP1, FLRT2, TCTN2, JADE2, SORBS2, TRAPPC6B, ALG8, COL25A1, DMAC2, POLB, ZMYM5, MTIF3, MOSPD1, PRDM10, ABLIM1, ZNF462, GOLGA8A, STARD9, VPS29, CEP57, NCOA2, MRRF, DMKN, DENND2B, DLG3, MPHOSPH8, PUF60, R3HDM1, GPR176, TMEM231, FBXL6, PITPNC1, NTM, ZNF329, SIRT6, PRPSAP2, HHAT, TMEM33, CSNK2A1, FMNL1, KYAT3, PMS2, TAS1R1, RNF4, CFAP70, TMEM39B, RNF167, MIPOL1, ANKHD1, TTC23, MIA2, MZT2A, CCDC32, BCAS3, CCDC77, GPAM, ITGA7, IFT38, USP42, ZNF383, MAP3K3, EML4, TMEM230, DCTD, ULK4, GRIP2, ARL1, COASY, CTSZ, NOTCH4, ZNF160, CERS5, TTC31, LMO7, NEK11, ACACB, WDSUB1, SNRPN, LRRC23, ZNF519, HAGH, EPB41L2, SPATA6, SMARCA4, ATG16L2, NBPF26, STRADA, MAPK12, RAD54B, DNAAF11, CDC42BPB, EIF4A1, BEST1, BCKDK, SPIN3, MTDH, TMEM168, NQO2, CPNE3, ZNF7, FAM193B, VMA21, PCM1, FHL1, PHYHD1, EPS8L2, DBF4, MECOM, HMGN1, ZBTB21, SETD5, GBA1, ZCWPW2, CARD8, NEU3, SIPA1L1, CLN3, MAN2A2, CREB3L4, RGS11, PML, ZFP90, DGKH, ALPK1, SMIM7, DCTN4, GEMIN7, CROCC, CXXC5, KIF23, TRNT1, TFIP11, ATG13, FDXACB1, PATL1, UGP2, GET1, ARSA, EFEMP2, TYW1B, STAC3, FHOD3, ZNF569, CDK5RAP1, C5orf34, SORBS1, FBXW11, CYP20A1, DSN1, PHACTR2, TAF6L, WDR27, CABYR, TTPAL, DUS4L-BCAP29, MICAL3, GGA3, MATR3, CUX1, UBE4B, TSNARE1, PDIA2, CNOT2, FUOM, ZGPAT, SLC17A9, DECR2, ZBED11, CPEB2, ZNG1A, RBMX, DRAM2, TLE3, CDC42EP1, HOOK2, BBOF1, ZMIZ2, LRRC37A3, DENND4A, SLC35F2, SAMD9L, NAPRT, EBPL, LRRN3, ATE1, NAALADL2, GCAT, PIP5K1A, MTG1, DENND6B, GCNT1, ZNF577, ZSWIM7, PRDM15, FBL, AKAP8L, TMEM245, NPRL2, FAM228B, SWI5, NSUN6, IRF1, ZNF607, KDM5C, PTP4A2, ADNP, UCKL1, PER3, PSRC1, TMEM218, UBE2F, HAGHL, MTFP1, TMEM116, HCFC1R1, ARID4A, TPCN2, PTGR1, NDE1, ARIH2, TBC1D32, TVP23C, AAK1, TM7SF2, C12orf42, MRPL43, ZNF638, TOP6BL, SERPINF1, TCF25, ZSWIM8, MICU1, CFAP298, RAB30, USP10, KMT5B, PRKCD, MIF4GD, HEMK2, ARHGEF10L, YY1AP1, DIO2, MSH5, RNF32, MROH7, TRPC1, ATXN2L, SLC16A4, FUBP1, DTX3, DOCK10, GPSM2, SLC30A6, UBE2I, THUMPD2, SPOP, TDRD3, ZDHHC20, ZNF420, MBNL2, AHI1, KIF27, ZNF641, DHX35, GORAB, ZNF347, UBE2D3, KPNA5, QARS1, ABI3BP

Column: supplemental_table_s5_ddac264.xlsx-rMATS_gp3-Table_S4_Results_of_rMATS_Analysis_in_group_3_gp3
Caption: are potentially contributing to EDMD, given their functions. All results can be found in **Supplementary Material, Table S5**  Click here for additional data file
Genes (2344): XPO6, SNED1, WIPI2, ACAA2, RHOA, TM7SF3, NME6, CAMKK2, VPS13D, RNASET2, OGFOD2, TMBIM4, ZKSCAN5, MFN2, TCF12, IL20RB, FBXL8, ANKFY1, ERMP1, TAF12, JMJD6, RNMT, RABGAP1L, CNNM3, DNAJB14, ALG8, MEF2D, CEP70, CSGALNACT2, HP1BP3, DICER1, VCPKMT, OBSCN, DGKI, GNPAT, KLHDC10, GOSR2, NCAM1, ZNF778, SCAI, TKT, STAT2, IQCH, ZNF559, VEGFA, YWHAE, TAMM41, GOLGA4, ETV1, FAM53C, FANK1, AP2M1, LY6E, ZNF566, MICAL3, KRIT1, NFASC, D2HGDH, SEH1L, LPIN1, ARFGAP1, AMPD3, THNSL2, GPM6B, TTLL3, DRAM1, PDE2A, WWP2, PARP12, DUS1L, LATS1, AMPD2, STIM1, SLC2A11, COP1, ZFAND4, NADK2, GRAMD2B, MAST4, COQ6, REPIN1, SSH1, TNFAIP2, PLCB4, HARS2, SNX19, TTC14, ING4, HFE, ZNF419, TMEM141, CFB, RRP8, DCAF8, NUP62, RTTN, INPP5K, HEMK2, MAP2K7, LARS1, CHTOP, HELZ, RHPN2, GSKIP, STAG2, WASF3, INTS8, FBXL6, FXR1, APTX, ESRRA, TCOF1, ABCA2, PDLIM3, L3MBTL3, BIN1, TRIM36, WNT5B, DEPDC5, TM7SF2, PLSCR1, RBMX, SNUPN, SETD9, ACOT8, UBXN11, PVR, TSLIG1, PAN2, ZKSCAN3, RBBP6, PACRGL, CLCN2, GGA1, PIP5K1A, PGPEP1, FMNL3, NMRAL1, PRKD1, PRKAA2, ZNF783, NLRC5, CCDC34, LRRFIP2, NQO2, MYPN, SLC25A26, GMPR2, NUCB2, PEPD, ERC2, SSH3, AMBRA1, PKIG, PLEKHA4, HSF1, RNF167, BAG6, PIGX, ZFP2, CLIP1, ETFBKMT, RPRD2, CDIN1, STXBP6, NDUFV2, TMEM107, RGS14, EVI5L, SPATS2, HSD17B1, DOCK10, WBP1, CROCC, ABITRAM, ABHD16A, MFSD8, VWA5A, SMG7, FBL, PPP2R3C, LDAH, CEP43, BEND6, USP28, EXOC7, MIOS, FGF5, CENPH, GOLGB1, NCOA7, MICAL2, KAT7, ACAD10, APEH, TRAF3, ZNF135, ECI2, PITPNC1, MEF2A, MICU3, PPP2R3B, CACNA1S, CCSER2, CNOT2, FAM114A2, ZFC3H1, KHDRBS3, SMURF2, EZH2, ADSL, THTPA, ETAA1, IQCB1, ZNF490, ANGEL2, TAF1D, MYSM1, ZNF329, FBXO7, DCTN2, RBBP8, NBPF15, DDI2, KIF3A, UPF3A, PARL, EEF1D, CD46, P2RX5, ZC3H13, DDHD1, TNRC18, ZHX3, UNC45A, FBXL4, COL25A1, WHR1, RCC1, COA1, PALS1, CARNS1, DDIT3, TRIP6, BCL2L11, INTS6, SPATA18, EIF3I, AKT1, RPGR, IRF3, DRC8, SEPTIN7, OSBPL9, MARK4, RAB28, RPAP2, CCDC7, CAMK2D, HEY1, PSIP1, PNKP, LARP4, ZSCAN32, GOLM2, EMC8, IKBIP, FERMT2, TRAPPC13, PKM, LIMK2, DENND1B, TCF4, FTH1, SLC25A19, MPPE1, ZNF518A, PHF20L1, ATAD2B, TPCN1, MOV10, PHOSPHO2, MYBPC1, GALNT11, UBE3D, ALPK3, MGLL, BNC2, RIPOR1, EYA1, USP33, USP16, WDR27, CTBP2, DARS2, KIF1B, EFHC1, SEC14L1, FAM193B, IFT88, ZNF266, ARMC2, SCARB1, SH3D19, ANXA2, CDK19, CLK4, MYLK, GRK3, CNTRL, UBE2J2, PSAP, PPIP5K1, NME4, RPGRIP1L, CPSF7, SCARF2, FLNB, GSE1, POMT2, MYCBP2, TPM3, TTN, VKORC1, BEST1, ZNF561, SCN8A, CLSTN1, SUGP2, ZNF615, FAM76A, TTC7B, ATP9B, APP, ZNF814, ACADVL, ENAH, NXF1, EIF4A2, DPP4, CHLSN, TMEM161B, CEACAM19, TBC1D32, TOM1L1, SLC29A1, GBP1, BMPR2, LEPR, TANC2, SMYD1, ERCC6L2, PLSCR3, IDH3B, ERBB3, ANKRD10, FMNL1, MST1, SH2B1, HCFC1R1, S100A6, CELF1, TBC1D16, RPS9, ITGAE, SANBR, MARK3, ATP5MJ, ZNF215, CLTCL1, DCTN1, ZZZ3, DCAF6, EBF3, CENPU, PRKDC, ALG5, RAI1, MAGI3, PKD2, WDR45, USP45, LETMD1, IDH3G, ATXN2L, SSR2, MBNL1, AFG1L, CHD9, SEC31A, FBXO16, PTP4A2, DMAC2, ZNF786, UBE2D3, CPS1, MYL3, RHBDD2, CRYZL1, RPE, LIMS2, PALS2, AP3S2, ADAMTSL5, RANBP3, SNRK, SEC14L2, NASP, UCKL1, DENND1A, ISCU, MRPL55, CARF, DPF3, DERL3, ZCCHC10, RAB26, TMEM62, PDPR, ATM, CLCN6, FBXO4, PTBP2, PPRC1, QTMAN, TCAF1, DHRS11, RSRC1, PLOD2, SLC35A3, IMMP1L, CDK10, EXOSC3, TDP1, ATP2B4, SCAPER, MINAR1, SDF4, NT5C2, FGFR1, ZNF530, INIP, PPM1A, EHBP1L1, MICALL2, BCLAF3, RNF213, GLUD1, MATCAP1, TSEN15, TBC1D19, CCNJL, C1RL, GON4L, GDPD5, CTNND1, PITPNM2, TRIM8, DDX5, NUMA1, SDHAF2, HERC1, WIPF1, HYAL3, SPATS2L, C1orf105, DISP1, ADGRL4, SLC35D4, GSTCD, SENP5, PLAGL1, RNF34, ZSWIM8, ICMT, FNBP1, DHODH, KIAA0586, THOC5, TMEM8B, DSE, SGK3, ZNG1B, COG1, CMC1, MROH7, TUSC3, SLC38A7, ANKS6, MAGIX, GMIP, JMJD1C, ARMC8, NEO1, DUS4L-BCAP29, CEP170, SFXN4, TMPO, NRF1, GAB2, MAP9, UBR4, SPG7, LPP, CYLD, STXBP1, ANKS3, PLCE1, ILDR2, CCDC39, ZNF7, TMEM150A, DPM2, SPIN3, FHOD3, CC2D1A, SUCO, RFX2, EIF4E2, PRELID2, TMEM129, LCLAT1, AP3B1, ST7L, GOPC, TCEAL8, AK2, RAB24, L3MBTL2, ZRANB3, COA8, IKBKB, LRCH3, PHACTR2, ARRB1, CHTF18, TCIRG1, PSEN2, BIVM, NEDD8, CNNM2, PPP4R3B, NVL, RAPGEF2, CDK5RAP1, MACF1, PRDM2, ZDHHC13, ZNF239, TCTN1, PRPF18, P2RX4, AMN1, CCDC24, TMED2, POLL, CSNK1G3, PCM1, POPDC3, APBB3, RAB34, BARD1, RBIS, SETD6, CALD1, B4GALT1, LDB3, ZDHHC16, PFKFB4, TFDP1, MAGI1, SLC35B1, MINK1, VPS29, POLR2F, DUSP19, NAGLU, CAMLG, ARIH2, JMJD7-PLA2G4B, MAPK12, MADD, SFMBT1, PDLIM5, CHRNA1, STAMBP, CRACD, SLC35A1, FBXL2, BTAF1, PDE10A, ACAP2, FBXL22, LAMP2, SLC25A30, POLE, MTRR, ZNF468, ZNF567, NPRL3, ZNF140, SPHK1, ZFP62, MYL1, RGS3, CAMK1, TEDC1, PPIL2, SMARCC2, TYW5, BLOC1S6, BBX, ODF2, ACHE, TRMT10A, MEAK7, POMT1, KANSL3, TRNT1, VAV2, STIM2, MEGF10, TAF1, IL17RC, CLYBL, ACO2, CNPY4, VAMP7, TUBGCP6, SULF1, PAPOLA, TMEM138, METTL3, GRB10, IFI27L1, RASSF4, ELAVL2, KATNAL2, TP53I11, ARB2A, FTSJ1, IGSF22, TMEM87B, UQCC1, PIGO, SERPINB6, ABCC1, TSC2, PDLIM7, PIN4, ZNF780B, CCDC191, TMEM53, ATP10D, ZNF559-ZNF177, KCNAB2, B3GALNT1, ANKRD11, NECAP2, MARS1, KIDINS220, YPEL4, LTBP3, INVS, SEC16A, TARBP1, THSD1, KIFC3, ZNF471, USO1, ZEB1, ZBED11, NSFL1C, ZNF578, INSYN2A, ZBTB20, MAPKAPK5, ERC1, NMRK2, MET, TUT4, EED, MYO5A, TFB2M, ADAMTS6, ZNF585A, KIF16B, SNX9, CEP192, ATG16L1, LIG1, DIP2B, NPNT, SLMAP, CCHCR1, AGFG2, ZNF253, ZKSCAN8, ELP1, DNAAF11, XRN1, SLC12A6, CHD4, ZNF420, COL16A1, PFKFB3, WWP1, AACS, NEK11, CEP44, PREPL, SPATA7, HYI, ZNF507, SLC20A1, TATDN3, MPHOSPH9, ZNF232, ABTB1, RAPH1, YTHDC2, KSR1, TNRC6A, ENO1, PRMT2, TDRD3, AP1S2, RNASEH2B, EEF1AKMT2, SLC9D1, ENOSF1, ADAM15, BMF, TMEM260, RIPK2, NAA16, NDUFS3, NRG1, FKTN, SMC6, DNAJC7, AKIP1, CEP89, SNX13, PXN, CSAD, PALLD, RANBP10, MED13L, PPIL3, ZNF195, DENND10, ADD3, PKHD1, BTN2A1, LRRFIP1, TPD52L2, ZNF793, HEXA, CARD8, ZMYM1, CYP20A1, BIRC6, RCE1, DHTKD1, DGUOK, TARS2, ZMYND8, ZDHHC6, ADAM9, TOR1AIP1, GAPVD1, TRIM2, TBC1D22B, PPM1F, FBXO9, ZNF347, CACNA1H, DAG1, HDAC10, NAV3, RAB30, PTH1R, PLAAT4, TNNT1, RNF135, PQBP1, MECR, MTHFSD, MLF1, METTL26, ZNF675, ZNF267, RFC2, ULK3, SULF2, ZBTB35, HMGXB4, GGT5, DDX46, POLB, DCAF11, DENND5A, PIK3CB, TVP23C-CDRT4, ZNF664, RFWD3, CLTA, GFPT1, ZNF236, HPS1, TMEM38B, DTX3, DHX35, TRPC1, ZNF286A, ADAMTS14, TFPI, RAP1GDS1, UGGT2, BAZ2A, LRTOMT, ANAPC10, KDM4B, UNC13B, CFAP44, RPH3AL, ATP11C, MIER1, HIC2, HSPG2, GGCX, ISYNA1, LARP4B, ARSA, PRDM5, CLK1, BEST3, MCCC2, PRMT7, ADPGK, NRL, MORF4L2, XRN2, BRCA1, C14orf39, TRA2A, EPB41L2, RALGAPA1, WDR20, MARCHF7, TTC23, NRCAM, SEMA4F, NPIPA1, RBM23, CTSH, PDCD4, CCNYL1, RHBDF1, IKZF5, RBM26, CREM, TMEM164, AMOTL2, CARD9, GPALPP1, PLEKHO1, RPS24, SLC3A2, ZNF37A, MINDY3, TPD52L1, CCDC32, FRS2, HOOK2, COL7A1, DBI, MPDU1, CHD1L, ERLIN1, DENND2C, ZCCHC8, ZNF875, MTFR1, GLYCTK, THRB, CEP290, TNK2, CPEB3, MOK, CASP3, ANK3, HSD11B1L, YY1AP1, CYTH2, ZNF44, IVNS1ABP, IFITM10, BBS9, CPPED1, KANSL2, ZNF415, ZNF300, DHX40, TOP3A, LPAR4, GLYR1, DDX39B, HSF4, SVIL, N4BP2L2, LRIG3, FLACC1, ABI2, ELAPOR2, TNNT3, RMDN2, SCAMP5, CCDC77, TRPM4, FIGN, USP47, BCAS3, C18orf54, PPP3CC, IWS1, ELP2, PLEKHG7, HM13, EPS15L1, RPAIN, TCF3, RAPGEF6, ZNF568, ARPC4-TTLL3, DCAF10, DSN1, DALRD3, AIRIM, TOP6BL, EHMT1, ITGA7, SERAC1, ADAMTS9, B4GALT6, KIF9, SMPDL3A, TACC2, CARM1, RPS6KC1, ADGRB2, ASAP1, VDR, CSNK2A1, EDA2R, SYNE1, SNPH, SLC38A6, CEP164, DYRK3, ZNF23, ZNF740, XPA, AMT, GABBR1, SRRM1, NBPF12, ARK2N, METTL25B, STRADA, DAB2, PCNX1, PLD1, TBCE, NACA, RPRD1A, POMZP3, SMARCA4, ALPK1, DOCK1, ZNF302, ZEB2, ANXA11, DENND4B, NPEPPS, GPT, FAM111A, MYH10, LRRC42, ACAD11, VAMP4, WIPF2, QKI, ZNF433, MFF, WDSUB1, EPS8L2, DNAH14, RBFOX2, NAV2, WIZ, NOL10, SUPT20H, MAMDC4, ALS2CL, GINS3, CDH13, DDB1, RICTOR, MTCL1, PTBP3, GRHPR, MSRB3, ZNG1F, RFT1, ARID4A, ATG4A, NEIL2, RAD54L2, CLDN12, NUBP1, PAFAH2, EMP3, SLC25A29, PPIP5K2, ARRDC1, YBEY, ZNF410, PHLDB1, DHX33, ASCC1, SORBS1, IDNK, NEK1, CCNL2, NF2, USP54, ELMOD3, EIF2D, LAS1L, SHMT2, ATP5MK, RTEL1, CABP4, DHX57, ZNF780A, RABL2B, PTK2, USP34, ATP6V1H, ZNF274, BSCL2, ACTG1, ADORA1, DTNA, EPN2, PABIR2, OSBPL3, CPTP, NPR2, TTC7A, RND3, EBPL, ASPH, ANKRD36C, EDEM2, ARID1B, PIGB, GPD2, UBA1, FZD3, AOPEP, BOC, HS1BP3, ZFX, GALK2, FNIP1, DST, CEP63, OGFOD3, ARHGEF11, DCAF15, DDX60L, ACTR2, ARFGAP2, NUSAP1, MAPK8IP3, ANK2, GANAB, CAPRIN2, MLLT1, SLC25A23, NBPF26, PLCD4, YAP1, CAP1, TMEM116, TP63, MYO18A, FBXW2, QARS1, NECAP1, ITGB3BP, GOLGA3, POLD4, SCMH1, SPAG16, ANAPC11, POC1B, XRCC3, TBL1XR1, USP25, FGD4, CDC42BPB, DHDDS, ATG16L2, SYNRG, SLC4A7, ZNF207, COL8A1, SNX14, SMARCA1, FKBP1B, STAC3, ZWINT, SLC9B2, EML6, FBXO8, MMP24OS, TSPAN5, CLIP2, GPATCH2L, MYO1D, AP4M1, CSTF2, RILP, FAM227B, CLTC, POGLUT1, PYROXD2, MRPS11, G2E3, NTM, DCP2, PXK, SENP6, DRP2, PPFIBP2, PDE4D, C3orf18, BMAL1, VEGFB, ELMO2, TVP23C, MED23, IDE, FLNA, ARHGAP26, RPS6KL1, GPSM2, ARL1, ZNF26, CAMKMT, GATD3, TRMT2B, COL21A1, RWDD3, MYT1L, ANKRD28, TMCC1, NOL8, CASKIN2, RANBP17, POLR1D, HTR2B, AFF1, FBXW11, ZNF707, FAM151B, ZC3H14, PPHLN1, NDUFAF6, LMO7, AGTPBP1, SETD5, MICA, PPP2R2D, VCAN, DYNC2LI1, BCL2L12, EP400, BCL7A, CCND3, PHLDB2, MTMR2, MYO1E, IRAK4, NUP214, PTPRM, CAMKK1, FANCM, TBC1D14, FANCL, FAIM, ZNF692, MRTFA, ZNF544, ZNF124, EXOC3L4, SHF, CEP131, VEZT, NSD2, NEDD4, SH3YL1, HDAC6, WASHC5, PSPH, RIPK1, SEC24A, NOA1, ENDOV, SLC66A2, PI4KB, TPRKB, P3H1, PMM2, ATP2B1, HMGN3, VASH2, LRBA, FN1, RPS6KA4, ANTXR2, MTDH, KCNC4, TMEM258, FADS3, EIF3G, NDUFA10, AGAP1, RUBCN, COBL, C2, SIX5, AP1B1, HMGCL, ARHGAP17, GMPPA, PCCA, DZIP1, DCAF1, ZNF573, CLASP2, CYP2R1, EAF2, ATG10, ST3GAL5, FAM13A, CYB5R1, ZNF160, CTDSPL2, SLC25A3, GOLGA2, PIGQ, ZNF100, RHOT1, FBXO25, THOC2, UBE3A, RBM33, GORAB, DDR1, PLD2, CHCHD5, ZNF618, SLC37A4, ZFYVE21, AKR1C2, ICA1L, ARHGAP21, KLHL18, ANLN, CYRIB, DNM1L, TRIM24, ABHD14B, TBC1D1, SAP130, TPRG1, EXD3, PRKAR1A, LMF1, GOLGA8B, LMBR1, NUP54, SLC7A2, PAQR6, TAB3, NMRK1, SH2D4A, MRPL2, LRRC23, ARHGEF37, GALT, NAA60, DGLUCY, STRIP1, LRMDA, CTU2, SIRAL1, STARD3NL, TAS1R1, NOTCH4, MGST2, KRABD4, ZNF827, NDRG3, KCTD10, ABCD4, PHC3, RBMS1, SOCS7, CCDC66, EARS2, MPP3, PHB2, SYTL2, DOCK9, PTRH1, STX3, ZNF438, DTNB, ACYP1, WWOX, ZNF83, ZNF521, VEGFC, WDR91, RUSC2, HERC2, DIPK1A, ZNF79, VLDLR, BRF1, KLHL8, PDCD2L, USP42, DYNC2H1, DYRK1A, ZNF213, DCUN1D2, PACSIN2, USP8, SKIC2, NOXA1, MKNK2, TBC1D4, ACTB, PLEKHA1, SKP2, SIDT2, PMS2, SAMD9L, SNRPA1, C11orf68, BRCC3, TTI2, PPT1, REEP3, EEF1AKMT1, STAU1, CIAO2A, GPR155, MLST8, HDAC8, ZNF383, STRN, DXO, SH3GLB1, DLG4, FUZ, C10orf143, P4HA1, LCORL, ZNF354B, ZSCAN26, PARPBP, EFR3A, PHYKPL, PIGV, HEATR5A, BLVRB, C8orf33, ZNF639, CASP2, SDCCAG8, ACTN4, PGM2, GTF2IRD1, GLA, HIRIP3, SYNE3, ADCK1, MBD1, CDK11A, ANKRD36, CRCP, MSL3, MTCH1, FLAD1, C2orf76, PRRX1, SPATA17, MPP4, ANKHD1, CUX1, NBPF1, RBM25, MLIP, DHRS1, ARHGAP39, PCNT, LZTR1, CHFR, C1orf54, IFNAR2, MXRA7, TMEM175, ARHGEF1, ANAPC15, AFG3L2, PLSCR4, BCLAF1, ENO3, GET1, MYO1B, TEAD3, ABLIM1, DCTN4, WDR19, ANK1, AP2B1, ZNF155, BICRAL, PLPP5, HSD3B7, PKN2, PISD, RREB1, SRGAP1, WASF1, KDM6A, ABI3BP, FAM168A, MMP28, LIMCH1, L3MBTL1, TPST1, DEF8, ERMARD, MFSD1, ABI1, LMLN, NUBP2, ZNF320, NR2C1, ANKRD26, NR2C2, ZNF3, PDCD6IP, MTO1, SPG21, CAPN3, DBT, GSN, RRBP1, CIMIP2B, TLE3, QSOX2, TMEM79, PRR16, EHBP1, TIAM2, DRAM2, LLGL1, RIMKLB, SNRPN, SGCE, SLC50A1, TTC28, ARHGAP9, NAT1, ZNF484, ZNF641, MAN2A2, ETFA, FCGRT, BMP1, ACTR3B, ARHGAP4, PIP5K1C, TMEM25, XRRA1, GIGYF1, RCHY1, LRRC27, ZNF562, ZDHHC7, AAK1, PPFIA1, SEPTIN11, GLCCI1, CDKL5, GAB1, RPL17, SS18, PLOD3, GNE, GAA, CNOT10, POSTN, TTC13, FBF1, SRGAP2C, DCUN1D1, P4HA2, FAXDC2, ROBO1, CCT6B, MARCHF3, MZF1, TMEM263, MDM2, VPS13B, NAPEPLD, CORO1C, NOD1, U2AF1L4, ATP2C1, ATP6V0B, AKT2, FLNC, TMEM245, MLLT10, TAFAZZIN, CCDC169-SOHLH2, SLC23A2, GK, PGM3, IQGAP1, DCLK2, C2CD5, DPM1, ST7, DENND6B, PPP1R12C, CDIPT, ZNF75A, DIP2C, MALT1, ZNF506, NUDT2, PTPN12, DCUN1D4, PDE4DIP, ZWILCH, MAP3K12, DOP1A, FIGNL1, INTS13, ERCC5, NF1, MTMR1, PATZ1, COQ8B, LYRM1, ZNF112, ZNF451, FUS, IRF7, WNK1, AKAP9, DGKZ, UBE2V1, DDX19B, NCAPD3, MMS22L, ZNF502, BCL9L, ARHGEF12, ARL6IP4, MIB2, GANC, PTS, PUS1, EYA4, LIMA1, RBM7, CC2D1B, ACOT9, PEX2, C5orf34, FMN1, NUDT5, PNPLA4, STRN4, ITGB1BP1, XIRP2, APLP2, SEPTIN2, ATG13, HDAC11, BRD8, RNF123, B3GLCT, DNM2, TMEM45A, BCS1L, ALG6, MAMLD1, DCTD, MIF4GD, LIN54, ITGB5, HDAC7, NSRP1, RNF38, RDH5, FASTKD3, FXYD6-FXYD2, GSAP, FBRSL1, HMBOX1, SLC67A2, FYRD1, COL4A4, NEK10, PPP1R12A, GORASP1, UAP1, FAM228B, PLEKHA6, SPART, NEK3, DZANK1, DYSF, PTPRF, MYL6, NPL, TK2, ACACA, ALKBH6, ADAR, SBF1, PPIL6, DHRS4, PTGR1, AXL, ATL1, MOGS, RGN, BAIAP2L2, PITRM1, ABCC9, CHEK2, SLC30A5, SUN1, MLH3, LRP8, SOS1, GALE, SBNO1, PRKRIP1, BTN2A2, ZNF254, CCAR1, G6PC3, INO80, HES2, FCF1, ZNF226, DDX55, DHRSX, SLC25A14, SMAD5, SLC38A9, SSBP2, STK36, RNF138, PARP16, CASS4, INSR, SDR39U1, RTN3, TRRAP, U2SURP, SERGEF, DMD, MAP4K4, DNAJC10, AP1G2, IFFO1, DUSP18, SLC37A3, XG, PTPRK, CIT, PDE8A, ABCC5, UBQLN1, MPDZ, ATP13A3, LRRC75B, UEVLD, KMT5C, MSH3, NDUFB2, NABP1, SFXN5, FUOM, PLEC, CCP110, CERS6, REEP1, VSIG10, ECE1, LTBP1, STARD3, CHCHD7, PDCD10, HLA-B, ZNF684, ZNF845, LGMN, SPTAN1, NCOA6, OSBPL6, TPM2, TAF1C, PRDM15, R3HDM1, SIRAL2, ITPR1, KCTD17, RMDN1, SERF2, C1QTNF1, GLI4, GRIP2, YJU2B, ANKDD1A, NNT, RBM5, RNF146, PLD3, SAT2, ECHDC2, CEP78, ARMC10, ATXN7, FGGY, PALM2AKAP2, ARHGAP23, SLC4A2, SCUBE2, PALM, PPFIBP1, PRPSAP2, FAHD2B, TPM1, CAST, MYO19, UBP1, NDUFB1, NUDT17, ANXA7, PHF14, PPM1D, SPOP, HYCC2, IFT20, PTER, CNIH4, CGRRF1, HMGN1, RAB6A, ERRFI1, TMEM135, CCDC43, LOC105379199, KMT2C, EFCAB14, PXMP4, PORCN, COX11, AURKA, CC2D2A, KLHDC4, RNF121, DOCK7, TANGO2, PPA2, CDC14B, UNKL, CDC42SE2, PIBF1, HECTD1, CERS5, GSDME, LRCH4, UBAP2, PSME3IP1, DMXL2, XPNPEP3, ADAM32, ZDHHC3, USP5, MTMR14, ASAH2B, OXR1, RTN4, ANKRD36B, HIBCH, BLTP1, TMEM126A, FAM131A, EXOG, CPSF4, BBS1, ZNF418, OPLAH, FAM135A, ZNF211, ORMDL1, HSD17B14, OSBPL1A, PANK2, PLPPR2, FCSK, NSUN4, PTP4A3, ZNG1E, TMEM39B, PNPLA8, KIF21A, ZNF532, CPEB2, TECR, ZNF528, PARD3B, HLA-A, PARD3, GEN1, DNAJC16, ATE1, PIGG, DNAAF2, FBN1, NPM1, PHLPP2, PRUNE2, WASHC3, COL5A3, TXNRD1, ERAP2, RIDA, CRELD1, LAMA2, SMG1, CLASP1, TSC22D2, XKR8, GNB1, SH3KBP1, TTC12, FRMD4A, SMC5, SLC26A6, ACER3, NDRG2, RNF10, UBR3, KLC1, NEXN, POT1, MAPKAP1, GABARAPL1, RBM41, VIPAS39, MEF2C, PAAF1, MTMR3, RTN4IP1, LIME1, KANSL1L, CDK5RAP2, PPIH, HACL1, FSD1L, SEPTIN9, SLC66A3, QPCTL, G3BP2, FBXL3, HACE1, PBX3, TMEM230, HAGH, AASDH, POMGNT2, TASOR2, MANBA, PBRM1, FAM169A, MBNL2, MUTYH, LY96, COX20, ATOSA, TMEM94, HOOK3, PUM2, CIP2A, CDPF1, CHTF8, TTLL5, FNIP2, ARHGEF40, UNC50, PFN2, LRRC14, ANAPC16, VDAC3, NCAPG2, ACAA1, STK25, COBLL1, UBA3, TBC1D9B, AHI1, CLEC2D, ZDHHC21, PTPN13, ATP7A, FOCAD, SIPA1L1, ABCA1, RSPH3, COL13A1, NAV1, ZNF362, FAAP100, LGALS8, KYAT3, APBB2, ZNF577, BCAT2, RPN2, STK40, ZNF431, PPP1R12B, NT5M, RPL22L1, TPCN2, WDR11, APC, KLHL24, SETD4, PPP1R3F, TRPM7, HEG1, FTO, AP2A1, PFKM, HPS4, LARS2, ZMYND11, ECT2, R3HDM2, RNH1, HJV, TOM1L2, GPATCH11, MAN2B1, IL4R, AGFG1, MIA2, SRP9, PIKFYVE, INTS6L, SENP3, TATDN1, ITGB1, ADGRG1, CCDC82, SMARCA2, PPP3CB, RABEPK, NDEL1, SLC41A2, RAP1B, NETO2, MTHFD2, MYO9A, DPY19L4, SLC25A45, ACP1, IFT38, TSNARE1, FGFR4, AZIN2, WDR59, SLC43A3, CPLANE1, KATNB1, LAMA4, SPEG, TIMM17B, AGBL3, CMC2, SRPK2, MMAB, RECK, UBXN2A, ACSS2, COL12A1, PXMP2, METTL23, STYXL1, CLDND1, SLC30A6, SYVN1, CAMK2G, EEF2K, ERCC3, AMY2B, CACNA2D1, SLC2A8, ALDH3A2, RHOT2, RGS11, RAD52, AS3MT, TSGA10, NUDT14, TEDC2, TRIM65, MYO6, MCM8, CDKN1A, LONRF3, ARMCX5, LZTFL1, PRDM8, AUP1, PUF60, MKNK1, PHYHD1, NEDD4L, CCDC57, ITSN2, ALKBH2, MCFD2, MSI2, TRIP10, TBC1D8, PTPRS, CDK20, C19orf44, MRPL43, NGLY1, LPAR6, HEPH, CCDC91, MARCHF1, HDAC9, BAZ2B, SMTN, PAM16, MUSK, ABHD18, LSM14B, ADAMTS10, ELP6, STRN3, RAB4A, MTX3, ARAP1, WASHC2C, NAALADL2, EPB41L3, NAP1L1, GPRASP3, FER, UTP20, GOLIM4, ATP1B3, PAFAH1B1, CHMP1A, CIC, POLM, ATG4D, AKAP13, PRDX1, TNNT2, SORBS2, ZBTB44, EVC2, CFAP70, WASHC2A, MICU1, MACROH2A1, VRK3, ZSCAN30, CFAP410, ZFYVE19, ANKRD12, LIMS1, WDR47, KCNMA1, ABCC10, TRAPPC8, STXBP5, DBF4, DEDD2, OPN3, TRIM35, FRMD6, SLC38A10, PRPF39, ZNF772, FPGT-TNNI3K, SPOUT1, MBD6, DENND4C, SLC44A2, MEIS1, CFH, SENP1, PARP2, CSDE1, NADSYN1, FYN, IL15, SLC7A6, FAM24B, RPS15A, TCERG1, UMPS, RAB15, POLI, ADGRE5, KTN1, ADD1, ZNF584, SMUG1, SPAST, MAP4, TM2D1, SELENON, DLGAP4, USP37, CDKL3, UBE4B, JMJD8, AFTPH, ZGPAT, NEB, TMEM184B, ZMIZ2, ZNF880, REXO2, SLC43A1, RABGGTB, PCMT1, SUGP1, FAM227A, NPR3, RABGEF1, ZNF611, PSTK, DZIP1L, CDK2AP1, PGAP2, SECISBP2, PSMG4, PSMC3IP, OFD1, LGALS1, LTBP4, NLRX1, CALU, EPB41L1, PRP4K, PCBP2, GBF1, ZNF655, TMEM14B, CTSZ, GPBP1L1, STRBP, CDC42BPA, SACS, OSGEPL1, SELENBP1, STING1, KLHL35, SLC12A7, ENTPD6, TMEM63B, WDR7, DPP7, PIEZO1, YAF2, COASY, CCDC136, APIP, RALGAPA2, COPZ2, SRGAP2B, DPH1, TYW1B, CTDSP2, IGSF23, ABLIM3, TXNDC11, ELOC, ATP11B, PPM1M, TGIF1, CLHC1, SH3PXD2A, PKP4, PKIA, CARD19, GATAD2A, TCEA1, EGLN1, EGF, WARS1, DMAC2L, TNS1, CHRD, MAPDA, SIM1, IFT122, ZNF133, KCTD9, ADAM17, IFTAP, ANKAR, PRDM4, TOP3B, GULP1, HEATR5B, CDC14A, MPC1, CMKLR1, CFAP69, CERT1, SLC4A5, CSPP1, GGA3, MACROD2, SFI1, COL19A1, TPM4, GIGYF2, MYL5, EEFSEC, ABHD3, DNASE1, ZC3H7A, TEX9, SPAG9, CMTM7, PLPP1, TMEM178B, GRK4, SIRT6, DRC3, SMC2, NAPRT, CTTN, ZFP90, WSB1, PLAAT5, PRRT4, NDUFAF1, ZNF446, STPG1, HNRNPA2B1, ABRAXAS2, ITPRID2, BTRC, PARP11, STXBP4, MEAF6, GUSB, CAD, MDM4, TMEM234, EDRF1, SPIDR, ZNF276, SPIN1, BICD1, AGRN, RASAL2, NRXN2, RTKN, DPF2, AKR1E2, RAPGEF1, CDCA3, DYRK1B, IZUMO4, TBC1D5, KIAA1217, NT5C, THADA, SEC16B, ZNF180, RIF1, SERHL2, DNAH5, HDAC1, HSD17B10, SKA2, PHKB, SHMT1, PPP6R3, ZFYVE16, PICALM, TCF20, PPP3CA, TM6SF1, RPP14, SSRP1, SLC25A40, MEGF6, ROBO3
